Paper: PMC9036134 (part 32 of 32)
Gene lists read by software from the paper's tables and supplementary files (Rummagene). Names were converted to human gene symbols, whatever the organism studied; row order is not kept.

Column: mmc3.xlsx-TableS2-Unnamed_10
Caption: different sets of DEGs identified over time in females and males (Tables S1 and **S2**)  Table S2. Male ferrets: Differentially expression genes, related to Figure 2
Genes (1058): ABCA8, ABCG4, ABHD17C, ABR, ABTB3, ACAA2, ACER3, ACOD1, ACOXL, ACP3, ACSL3, ACSS1, ACSS2, ACTC1, ACVR1B, ACVRL1, ADA, ADAMTS13, ADAMTS14, ADAMTS2, ADAP1, ADAP2, ADGRE1, ADGRE3, ADORA2A, ADRA1B, AGBL3, AGPAT4, AGTRAP, AIF1, ALDH1A1, ALDH1L2, ALDH3B1, ALOX5AP, ALPK1, ALS2CL, AMELX, AMPD3, ANAPC15, ANKH, ANKLE1, ANKRD34C, ANKRD50, ANLN, ANO10, ANTXR2, ANXA1, ANXA3, ANXA4, ANXA5, AOAH, APBB1IP, APCDD1, APLNR, APOA2, AQP9, ARFGAP3, ARG2, ARHGAP11A, ARHGAP21, ARHGAP22, ARHGAP23, ARHGAP29, ARHGEF10L, ARHGEF15, ARID3A, ARSL, ART4, ASAH1, ASB11, ASCL2, ASF1B, ASPG, ASPH, ASPM, ASRGL1, ATF3, ATOSB, ATP11B, ATP2B4, ATP2C2, ATP6AP1, ATP6AP2, ATP6V0A1, ATP6V0C, ATP6V1A, ATP6V1C1, ATP9A, AUH, AURKB, AURKC, B3GALT2, BAG3, BARD1, BATF2, BATF3, BCAM, BCAR1, BCAS1, BCAT1, BCL2A1, BCL2L15, BCL2L2, BCL3, BCL6, BDH1, BHLHA15, BIRC5, BLTP3B, BLVRA, BMX, BPI, BRI3, BST1, C11orf52, C17orf58, C19orf38, C1QB, C1QC, C1RL, C3, C5AR1, C6orf132, C7, CA4, CABCOCO1, CABP2, CACNA2D4, CADM1, CAMSAP2, CARD10, CARD19, CARD9, CCDC102A, CCDC24, CCDC88A, CCDC9B, CCL24, CCL5, CCNA2, CCNB2, CCNB3, CCNF, CCNJL, CCR1, CCR2, CCR5, CD14, CD151, CD177, CD274, CD300E, CD300LB, CD36, CD68, CD80, CD82, CD86, CD9, CD93, CDA, CDC20, CDC25A, CDC45, CDC6, CDCA2, CDCA3, CDCA8, CDK1, CDKN1A, CDKN2A, CDKN2B, CEACAM18, CEBPA, CEBPB, CENPA, CENPE, CENPF, CENPH, CENPI, CENPK, CENPL, CENPN, CENPW, CEP55, CERCAM, CES2, CFAP251, CFP, CGAS, CHAC1, CHCT1, CHD5, CHI3L1, CHPT1, CHRM3, CHST11, CHST13, CHST7, CIB2, CIT, CKAP4, CKB, CLCN4, CLDN1, CLEC4D, CLEC4E, CLEC4G, CLEC5A, CLMP, CLSPN, CNDP2, COL27A1, COL4A2, COMP, CORO2A, CORO6, CP, CPA3, CPD, CPEB4, CPM, CPNE2, CPT1A, CPVL, CRACR2B, CREB3L2, CREM, CRISP3, CSF1R, CSF2RB, CSF3R, CST3, CST7, CSTA, CTH, CTLA4, CTSB, CTSG, CTSS, CTTNBP2NL, CUEDC1, CUX2, CX3CR1, CXCL14, CXCL8, CXCL9, CXCR3, CYBA, CYFIP1, CYP11A1, CYP26A1, CYP4F22, CYP4F8, CYRIA, DAGLA, DCK, DDIAS, DDX60, DENND5A, DEPDC1, DEPDC1B, DEPTOR, DERL3, DGAT1, DGAT2, DGKI, DGLUCY, DHH, DIAPH3, DKKL1, DLG5, DLGAP5, DMKN, DMRTC2, DMXL2, DNAH17, DNAI4, DNAJC3, DOCK7, DOK4, DPEP2, DPF3, DPYD, DRAM1, DRC1, DRD2, DSCC1, DTL, DUS2, DUSP1, DUSP18, DUSP4, E2F1, E2F3, E2F7, E2F8, EBPL, ECT2, EEPD1, EFHD2, EGLN3, EHD1, EIF4EBP1, ELANE, ELL2, EME1, EMILIN2, ENG, ENO1, ENPP2, ENPP3, ENPP6, EPB41L3, EPHA1, EPHA2, EPS8, ERCC6L, ERG, ERGIC1, ERN1, ERN2, ESPL1, ETHE1, ETS2, EXO1, F13A1, F5, FABP3, FADS1, FAH, FAM110B, FAM111A, FAM13C, FAM20A, FAM20C, FAM78B, FANCB, FANCE, FANCM, FAS, FASLG, FAT1, FBXL5, FBXO6, FCER1G, FCSK, FGF10, FGF17, FGFR3, FGFRL1, FGR, FHAD1, FHL2, FKBP11, FKBP5, FLOT1, FLVCR2, FMO5, FN1, FNDC3B, FNIP2, FOLR2, FOSL2, FOXM1, FOXP2, FSAF1, FSTL3, FZD4, G0S2, GAB2, GABBR2, GADD45A, GALNT3, GAPDH, GAPDHS, GBE1, GCA, GGH, GGT5, GINS1, GJA1, GK5, GLIPR2, GLRX, GM2A, GNA15, GNAQ, GNAZ, GNB3, GP1BB, GPAT3, GPR137C, GPR141, GPR25, GPR55, GPR68, GRAMD1A, GRHL1, GRIN2B, GRINA, GRN, GSKIP, GSN, GSR, GSS, GTSE1, GZMA, GZMB, GZMH, HACD4, HAPLN1, HAVCR2, HBZ, HCK, HES4, HFE, HGF, HIF3A, HIP1, HK3, HLX, HM13, HMGB2, HMMR, HNMT, HNRNPLL, HPCAL1, HPGD, HROB, HS3ST6, HSD17B11, HSD17B12, HSD17B14, HSPB1, HTATIP2, HTRA1, ICMT, ICOS, IDH2, IER3, IER5L, IFNGR2, IGF1R, IGF2, IGFL3, IGSF3, IGSF6, IL10, IL10RA, IL12RB1, IL12RB2, IL15, IL18, IL18R1, IL18RAP, IL1A, IL1R1, IL1R2, IL1RAP, IL1RN, IL27, INSL6, IQGAP3, ISG20, ITGA7, ITGA9, ITGAM, ITIH2, IVNS1ABP, JCHAIN, JDP2, JUN, JUNB, KBTBD11, KBTBD12, KCNC4, KCND1, KCNE3, KCNG4, KCNJ15, KCNJ2, KCNQ1, KDM6B, KHDRBS3, KIF11, KIF13A, KIF14, KIF15, KIF18B, KIF1A, KIF1B, KIF22, KIF26A, KIF2C, KIF4A, KLF15, KLF4, KLF5, KLHL2, KLHL25, KLRD1, KLRK1, KNTC1, L3MBTL4, LACTB, LAG3, LAMP1, LAMP2, LAP3, LASP1, LCN2, LCP1, LDAH, LDLRAD3, LEPR, LIMCH1, LIMK2, LITAF, LKAAEAR1, LMNA, LMNB1, LMNTD2, LONRF3, LPAR2, LPCAT2, LPL, LRG1, LRIG3, LRMDA, LRP1, LRP2, LRP8, LRPAP1, LRRC27, LRRC75B, LTBP4, LTBR, LTC4S, LTF, LY96, LYZ, M1AP, MAB21L3, MAD2L1, MAFB, MAFF, MAL, MAOA, MAP2, MAP2K3, MAP3K6, MAPK13, MAPK14, MAST2, MASTL, MATK, MBOAT1, MBOAT7, MCAM, MCM10, MCM2, MCM4, MCOLN3, MCTP2, ME1, MEDAG, MEFV, METRNL, METTL9, MEX3B, MFGE8, MGAM, MGAT5B, MGST1, MICALL2, MID2, MILR1, MINDY1, MINDY4, MISP, MISP3, MITF, MKNK1, MLC1, MME, MMP13, MMP19, MMP25, MMP27, MMP8, MMP9, MOB3B, MOGAT1, MOSPD2, MRAP2, MRAS, MS4A2, MSR1, MSRA, MTF1, MTMR11, MXD1, MYH10, MYH11, MYL10, MYL5, MYO1F, MYOF, MYRFL, MZB1, NACC2, NAP1L5, NAV1, NCAPG, NCAPG2, NCAPH, NCF2, NCF4, NDE1, NEIL3, NEK2, NEK6, NEO1, NFAM1, NFE2, NFIL3, NHSL2, NIBAN1, NINJ1, NKG7, NLGN3, NLRP12, NLRP3, NOCT, NOD1, NOL3, NOSTRIN, NOTCH4, NPM2, NRBP2, NRN1, NRP2, NT5DC1, NTNG2, NUCB1, NUF2, NXN, OAS1, OASL, OLFM1, OLR1, OR51E2, ORAI2, OSBPL3, OSCAR, OSCP1, OSGIN1, OSM, OTOF, OTOP3, P2RY13, P2RY2, P2RY6, PADI4, PALM, PARM1, PARP3, PARPBP, PAX8, PCYT1A, PCYT1B, PDCD1, PDCD1LG2, PDGFD, PDK4, PDLIM4, PDZD2, PDZD8, PFKFB3, PFKFB4, PFKP, PGK1, PGLYRP1, PGM1, PGS1, PHACTR1, PHEX, PHLDB1, PIDD1, PKM, PKMYT1, PLA2G4A, PLA2G5, PLAT, PLAUR, PLCB1, PLCD3, PLD1, PLD3, PLEK, PLEKHG6, PLEKHH3, PLIN3, PLK1, PLK2, PLOD1, PLPPR2, PLPPR5, PLSCR1, PLXNA4, PM20D1, PM20D2, PMCH, PNKD, PNP, PODXL2, POLE2, POLQ, POU2F3, PPARG, PPBP, PPIC, PPM1H, PPP1R3B, PPP4R1, PRAG1, PRC1, PRDM1, PRDM8, PRDX5, PRELID1, PREX1, PRF1, PRKAR1B, PRKCG, PRKCI, PROK2, PROM2, PROSER2, PRR11, PRR5, PRSS53, PRSS57, PSAP, PSTPIP1, PSTPIP2, PTCHD4, PTGDR, PTGER1, PTGFRN, PTGS1, PTPN1, PTPN12, PTPN4, PTPRN2, PTPRO, PWWP2B, PYCARD, QPCT, RAB19, RAB20, RAB39A, RAB3D, RAB7B, RACGAP1, RAD54L, RALB, RAP1GAP2, RARA, RASGEF1C, RASGRP4, RASSF4, RBBP8, RBKS, RBM47, RBPMS, RBPMS2, RDM1, RECQL4, REM1, RET, RETN, RGS2, RGS22, RGS7BP, RHBDL2, RHOC, RHOG, RIPOR3, RNF144A, RNF212, RNF217, RNF24, ROGDI, RPS6KC1, RRBP1, RRM2, RUFY4, RXFP1, RXRA, RYR1, S100A12, S100A2, S100A4, S100A6, S100A8, S100P, SACK1H, SAMD3, SAMSN1, SBNO2, SBSN, SCARB2, SCGB1A1, SCN1B, SCN9A, SCUBE1, SDC1, SDC2, SDK1, SEC14L1, SEC14L4, SEC24D, SEL1L3, SELENOM, SEMA3C, SEMA6B, SEPTIN12, SERINC2, SERPINB1, SERPINB10, SERPINB8, SERPIND1, SERPINE2, SERPING1, SERPINH1, SESTD1, SEZ6L2, SFXN5, SGMS1, SGMS2, SGO2, SH2B2, SH3BGRL, SH3TC1, SHCBP1, SHOX2, SHROOM3, SHTN1, SIPA1L1, SIX5, SKA1, SKAP2, SLAMF7, SLC11A1, SLC13A5, SLC15A3, SLC16A3, SLC16A7, SLC18A2, SLC19A3, SLC1A5, SLC22A15, SLC25A24, SLC25A37, SLC26A8, SLC29A1, SLC2A1, SLC2A10, SLC2A6, SLC2A9, SLC31A1, SLC31A2, SLC35F6, SLC36A2, SLC37A3, SLC38A12, SLC3A2, SLC46A1, SLC49A3, SLC67A2, SLC6A12, SLC6A6, SLC7A7, SLC7A8, SLC8A1, SLC9A1, SLC9A2, SLCO3A1, SLCO4C1, SLITRK2, SMPDL3A, SMTN, SNAI1, SNAP91, SNCAIP, SNRNP35, SNUPN, SNX10, SNX18, SNX24, SNX33, SNX7, SOAT1, SOCS3, SOD3, SORCS2, SPAG5, SPATA6, SPATC1, SPATS2L, SPC24, SPC25, SPI1, SPINT1, SPMIP3, SPP1, SPRED1, SRGAP3, SRXN1, ST3GAL2, STAB1, STAC, STBD1, STEAP4, STK24, STK3, STOM, STRA8, STRC, STYK1, SUCLG2, SUCNR1, SUSD2, SVEP1, SYNDIG1L, SYT11, SYT8, SYTL2, SYTL3, TASL, TBC1D2, TBX21, TBX6, TBXAS1, TCIRG1, TCN1, TDRD9, TFEC, TGFBI, THBD, THY1, TIAM2, TIMP1, TK1, TLCD4-RWDD3, TLE3, TLR2, TLR4, TLR5, TMC5, TMCO4, TMEM106A, TMEM140, TMEM150B, TMEM170B, TMEM205, TMEM237, TMEM255A, TMEM26, TMEM45B, TMEM54, TMEM86A, TMEM92, TNFAIP2, TNFRSF11A, TNFRSF17, TNFRSF19, TNFRSF1A, TNFRSF1B, TNFRSF8, TNFSF13, TNFSF13B, TNIP3, TNS3, TOM1, TOM1L1, TOP2A, TOR3A, TP53INP2, TPPP3, TPX2, TRAPPC5, TREH, TREM2, TREML1, TRIM47, TRPM2, TRPM4, TRPV4, TSEN34, TSHZ3, TSNAXIP1, TSPAN12, TSPAN8, TSPO, TTC12, TTC21A, TTC29, TTC39A, TTLL2, TTLL8, TTYH3, TUBB6, TULP2, TULP4, TXLNB, TXNDC5, TYMS, TYROBP, UBE2T, UBTD1, UHRF1, UNC45B, UNC5A, UPP1, USHBP1, USP35, VCAM1, VCAN, VLDLR, VMP1, VSIR, VWA5A, WDFY3, WDR62, WDR93, WLS, WWTR1, XDH, XPNPEP2, YES1, ZBBX, ZBTB16, ZBTB34, ZC3H12C, ZCCHC24, ZEB2, ZFHX3, ZNF367, ZNF467, ZNF516, ZNF521, ZP3, ZSWIM6, ZWINT, ZYX

Column: mmc3.xlsx-TableS2-Unnamed_11
Caption: different sets of DEGs identified over time in females and males (Tables S1 and **S2**)  Table S2. Male ferrets: Differentially expression genes, related to Figure 2
Genes (470): ABCA5, ABCC11, ABI3, ABTB2, ACE, ACOX2, ADAMTS1, ADARB1, ADCYAP1R1, ADGRB2, ADGRL1, AGT, AHSP, AKT3, ALDH7A1, AMPH, ANGPTL1, ANKRD6, ANTXR1, AP1M2, APLP1, APOE, AR, ARC, ARHGAP42, ARHGEF26, ARHGEF4, ARL10, ARL4C, ARPP21, ATP2B3, ATP8B1, AUTS2, AXIN2, AZGP1, B3GNT5, B4GALNT4, BAIAP3, BCL11B, BEND5, BLK, BLVRB, BMP2, BMP4, BMPR1B, BPGM, BPIFB3, BPIFC, BTBD18, BTC, CACNA2D2, CADM4, CADPS2, CAMK1D, CAMK2A, CAPS2, CARHSP1, CCDC136, CCDC181, CCDC39, CCDC73, CCDC8, CCDC86, CCKBR, CCL22, CCR3, CCR7, CCR9, CD1D, CD1E, CD300LG, CD40, CD40LG, CD5, CD6, CD72, CD79B, CD84, CDH24, CDH3, CDHR3, CEP162, CFAP69, CGREF1, CHST1, CHST2, CLEC3B, CLIP4, CNR2, COBL, COL11A2, COQ8A, COXFA4L2, CPNE8, CPXM1, CRTAM, CTSE, CYP2B6, DBP, DCSTAMP, DDB2, DDR1, DHRS7, DNAH2, DNAJB2, DNAJB8, DNAJC27, DNTT, DOCK3, DPH2, DRD5, DTNA, DTX1, E2F5, EAF2, EDAR, EFCAB12, EFR3B, EGR3, ELAPOR1, ELL3, ELMOD1, ELOVL4, EML1, EN1, ENO2, ENPP1, EPB41L5, EPCAM, ESM1, ESR2, FAM131C, FAM81A, FAT2, FBN3, FCER2, FCMR, FCRLA, FECH, FER, FGF9, FGFR4, FMNL3, FOLH1, FST, FZD2, FZD6, GCAT, GCNT3, GDF9, GEM, GLIPR1L2, GNAI1, GPR155, GPR162, GPRASP2, GPSM1, GPX3, GPX7, H2AC25, HBQ1, HEBP1, HEPACAM2, HERC5, HES1, HLA-DOA, HOOK1, HOXC9, HR, HRH2, HS3ST3B1, ID3, IFIT3, IFRD2, IGLON5, IGSF11, IL12A, IL17RC, IL17RE, IL5RA, IL9R, INKA1, INSYN1, IQCN, IRF6, ISCA1, JADE1, JPH1, KCNA2, KCNH2, KCNJ11, KCNN2, KCNQ4, KDR, KEL, KHK, KIAA1671, KIF7, KIRREL1, KLHDC1, KLHL40, KRABD3, KRT19, LAMA4, LAMB1, LAX1, LDLRAP1, LEF1, LGALS1, LHX3, LIN7B, LPCAT4, LRFN4, LRP6, LRRC23, LRRC28, LRRN4, LTA, LTBP3, LURAP1, LY6E, LZTS2, MAMSTR, MAPT, MARVELD2, MBOAT2, MCCC1, MCF2L2, MEIOC, MIMS2, MKRN1, MMP14, MMP2, MMP7, MPZL2, MSC, MYC, MYL4, NAB2, NCALD, NCAM1, NCKAP5L, NCOA4, NDRG2, NDST3, NFIX, NKX3-1, NMB, NMNAT3, NOG, NOTCH3, NPAS2, NRXN2, NSMF, NTHL1, NTSR1, NUGGC, NXPH4, NYNRIN, OBSL1, OCLN, OLFML2B, OSBPL6, OSGEP, PACSIN3, PAPLN, PARD3, PARD6B, PASK, PATJ, PC, PCDH18, PCDHGA4, PCSK1N, PCSK5, PDE6H, PDGFB, PER3, PFN2, PGAP4, PHC1, PHOSPHO1, PHTF2, PIANP, PIK3C2B, PKLR, PLAC8, PLCL1, PLEKHA6, PLEKHA7, PLVAP, PLXNB1, PMEPA1, PNMA6A, PNMA8A, PNPLA3, POU6F1, PPFIA4, PPRC1, PRKD1, PRKRA, PRRT1, PRRT2, PRXL2B, PSMF1, PTH1R, PTK7, PTPRF, PTPRK, PTPRR, PTPRU, PXDN, PXMP2, RAPGEFL1, RARB, RASD1, RASEF, RASSF9, RBFOX2, RCAN3, RGS10, RGS16, RGS17, RILPL1, RIMKLB, RIOK3, RNF10, RNF122, RPH3A, RPP25, RPUSD2, RSAD2, RTL5, RTP1, RYK, SAG, SARDH, SATB1, SCARF1, SCML4, SCN8A, SDC3, SEMA4F, SEMA5A, SEMA6C, SEPSECS, SERPINB2, SERPINE1, SGCE, SGF29, SH3BP5, SH3RF3, SHE, SHROOM2, SIDT1, SLC15A2, SLC19A2, SLC22A11, SLC22A17, SLC24A5, SLC25A39, SLC29A4, SLC2A5, SLC38A5, SLC38A8, SLC6A3, SLITRK1, SMAD6, SMYD5, SNN, SORBS2, SORBS3, SOX13, SOX4, SOX8, SPEG, SPOUT1, SPTB, SPTBN4, STAG3, STAMBPL1, STC1, STKLD1, STOX1, STRA6, SV2C, SYNE2, TAC1, TAC3, TARS3, TBX18, TCAF1, TCF7, TDRKH, TERT, TEX2, TIAM1, TIE1, TLE1, TLN2, TLR3, TLR7, TLX3, TMEM150C, TMEM163, TMEM177, TMEM196, TMEM204, TMEM220, TMEM273, TMEM59L, TMOD4, TNF, TNFRSF13C, TPM2, TRAF5, TRIM13, TRNP1, TSPAN33, TTC34, TUBA4A, TXNL1, USP13, VAMP1, VANGL2, VIPR1, VWA5B2, WDR72, WFDC1, WNT7B, WSCD2, YAP1, YBX1, ZBTB46, ZFHX2, ZFTA, ZMAT1, ZNF182, ZNF205, ZNF214, ZNF229, ZNF280B, ZNF285, ZNF287, ZNF345, ZNF365, ZNF366, ZNF383, ZNF395, ZNF425, ZNF461, ZNF502, ZNF512, ZNF554, ZNF555, ZNF569, ZNF582, ZNF583, ZNF608, ZNF620, ZNF630, ZNF662, ZNF667, ZNF713, ZNF827, ZNF846, ZP1, ZSCAN10, ZSCAN26, ZSCAN30
